Paper: PMC12222213
Gene lists read by software from the paper's tables and supplementary files (Rummagene). Names were converted to human gene symbols, whatever the organism studied; row order is not kept.

Column: Table1.xlsx-Sheet_1-Supplementary_Table_S1_Analysis_of_differentially_expressed_genes_at_different_expression_levels_of_RFC4
Genes (1338): AADAC, AARD, ABCA3, ABCA8, ABCC12, ABCC2, ABCC8, ABO, ACADL, ACBD7, ACKR1, ACOXL, ACRV1, ACSM3, ACTL8, ADAM2, ADAMTS20, ADAMTS8, ADCY2, ADGB, ADGRD1, ADGRF4, ADGRF5, ADH1A, ADH1B, ADIRF, ADM, ADRA1A, ADRA2A, ADRB1, ADRB3, AFF3, AGBL1, AGER, AGR3, AGRP, AGTR2, AHCYL2, AHSG, AHSP, AK4, AKAP14, AKR1B10, AKR1B15, AKR1C4, AKR1D1, ALDOB, ALOX15B, ALPL, ALX1, ALX3, AMBP, AMH, AMY1A, AMY1B, AMY1C, ANGPT4, ANGPTL5, ANGPTL7, ANKDD1B, ANKFN1, ANKLE1, ANKRD18B, ANKRD33, ANKRD66, ANKRD7, ANLN, ANO4, APCDD1L, APOA2, APOBEC1, APOBEC3B, APOBEC4, APOH, AQP1, AQP2, AQP3, AQP4, AQP5, AQP7, ARHGAP11A, ARHGAP11B, ARHGAP36, ARHGEF39, ARL14, ART4, ARTN, ASF1B, ASPG, ASPM, ASPNAT, ATAD2, ATAD5, ATOH7, ATOH8, ATP13A4, ATP1A2, ATP2A1, ATP4A, ATP4B, ATP8A1, AUNIP, AURKA, AURKB, AZU1, B3GALT2, B3GNT5, B3GNT6, B3GNT8, B4GALNT1, B4GALNT4, BAAT, BECN2, BEST3, BIRC5, BLM, BMP3, BMP5, BPIFB1, BPIFB2, BRCA1, BRCA2, BRINP1, BRINP3, BRIP1, BTNL9, BUB1, BUB1B, C10orf105, C10orf71, C11orf16, C12orf56, C14orf180, C16orf89, C18orf54, C18orf63, C1QL1, C1QL4, C1QTNF7, C1QTNF9, C1orf105, C1orf116, C1orf141, C1orf167, C1orf87, C20orf141, C3, C4BPA, C5orf34, C6, C6orf118, C7, C8B, C8orf34, C8orf89, C9, C9orf152, CA1, CA10, CA3, CA4, CA6, CACNA2D2, CAGE1, CALML3, CALML5, CAMK2N2, CAPN6, CAPN8, CAPN9, CARD18, CASP14, CASQ2, CASR, CATSPERD, CAV3, CBLN4, CBS, CCDC150, CCDC166, CCDC60, CCL14, CCL16, CCL17, CCL26, CCL7, CCL8, CCNA2, CCNB1, CCNB2, CCNE1, CCNE2, CCNF, CCR6, CD164L2, CD1A, CD1B, CD1C, CD1E, CD207, CD300LG, CD302, CDC20, CDC25A, CDC25C, CDC45, CDC6, CDC7, CDCA2, CDCA3, CDCA5, CDCA8, CDH12, CDH15, CDH16, CDH18, CDH20, CDH24, CDH7, CDHR3, CDHR4, CDK1, CDK5R2, CDKL2, CDKN2A, CDKN3, CDT1, CEACAM6, CEACAM8, CENPA, CENPE, CENPF, CENPH, CENPI, CENPK, CENPM, CENPN, CENPO, CENPU, CENPW, CEP55, CFAP221, CFAP99, CFTR, CGB2, CHAF1B, CHEK1, CHIA, CHIT1, CHRDL1, CHRM1, CHRM4, CHRNA2, CHRNA9, CKAP2L, CKS1B, CKS2, CLDN18, CLDN2, CLEC3B, CLEC4F, CLEC9A, CLGN, CLIC3, CLIC5, CLPS, CLPSL1, CLPSL2, CLRN3, CLSPN, CLU, CLUL1, CMA1, CNGA3, CNGA4, CNGB3, CNTFR, CNTN6, CNTNAP4, COCH, COL11A1, COL20A1, COL25A1, COL2A1, COL4A3, COL6A6, COL7A1, COX7B2, COXFA4L3, CPA4, CPAMD8, CPB2, CRABP1, CREG2, CRTAC1, CRYM, CSAG1, CSH2, CST5, CT45A1, CT45A10, CT45A5, CT83, CTAG1A, CTAG1B, CTAG2, CTSE, CTSG, CTSH, CTSV, CX3CR1, CXCL10, CXCL14, CXCL17, CYP2A6, CYP2B6, CYP2F1, CYP3A7, CYP4A11, CYP4A22, CYP4B1, CYP4F3, CYP4F8, CYP4Z1, DACT2, DBF4, DBF4B, DCAF4L2, DCAF8L2, DDI2, DDIAS, DDN, DDX53, DEFA1, DEFA1B, DEFB103A, DEFB126, DEPDC1, DEPDC1B, DES, DIAPH3, DIO3, DKK1, DLC1, DLGAP5, DLL3, DLX1, DLX2, DLX3, DLX6, DMBT1, DMBX1, DMC1, DMRT1, DMRTC1, DMRTC1B, DMRTC2, DNA2, DNAH9, DNAI2, DNASE2B, DNMT3B, DPF1, DPPA2, DPYSL5, DRD1, DRGX, DRP2, DSC1, DSCC1, DSG1, DSP, DTL, DUOX1, DUOXA1, DUSP9, DYNLRB2, E2F1, E2F2, E2F7, E2F8, ECT2, EDA2R, EDN3, EFCAB3, EGLN3, EIF4EBP1, ELANE, ELF5, ELFN2, ELN, ELOVL4, ELOVL6, EME1, ENAM, ENTPD3, EPHA3, EPHA6, EPO, EPYC, ERBB4, ERCC6L, EREG, ERLN, ERN2, ERVFRD-1, ERVV-1, ERVV-2, ESCO2, ESPL1, ESYT3, EVPLL, EVX1, EXO1, EZH2, F11, F2, FAAP24, FAM107A, FAM111B, FAM131C, FAM133A, FAM135B, FAM167A, FAM171A2, FAM181A, FAM216B, FAM25A, FAM3D, FANCB, FANCD2, FANCI, FBXO43, FBXO47, FBXO5, FCAMR, FCER1A, FCER2, FCGBP, FDCSP, FEN1, FEZF1, FGB, FGF10, FGF12, FGF21, FGF5, FGF9, FLRT3, FMO5, FOLR1, FOSL1, FOXA2, FOXD1, FOXD3, FOXE1, FOXE3, FOXG1, FOXI2, FOXL2, FOXL2NB, FOXM1, FREM2, FRMPD4, FSD1, FSTL5, FTCD, FXYD1, GABRA3, GABRG2, GABRQ, GAGE1, GAGE10, GAGE13, GAGE2A, GAGE2E, GAL, GAL3ST2, GAP43, GAS2L2, GAST, GATA5, GBX1, GBX2, GCGR, GCLC, GDF1, GDF10, GDF3, GFI1B, GFRA1, GFRA3, GFY, GGH, GGT6, GGTLC1, GGTLC2, GGTLC3, GINS1, GINS2, GINS3, GINS4, GIP, GJB1, GJB3, GKN2, GLB1L3, GLDC, GLOD5, GLP1R, GNAT1, GNG4, GNGT1, GP1BB, GP9, GPC2, GPC5, GPHA2, GPIHBP1, GPR12, GPR158, GPR19, GPR87, GPRC5C, GPRIN1, GREB1L, GREM1, GREM2, GRIA1, GRIN2A, GRIN2D, GRK1, GRM7, GRP, GSG1L, GSTA1, GSTA2, GSTA3, GSTA5, GTSE1, GUCA1A, GUCA2A, GZMB, HABP2, HAP1, HAS3, HBQ1, HCN1, HCN4, HELLS, HEPHL1, HES5, HES7, HHATL, HHIP, HHIPL2, HHLA2, HIGD1B, HILPDA, HJURP, HLA-DQB2, HLF, HMGA1, HMGA2, HMGCS2, HMMR, HMX2, HNF1B, HOPX, HOXA1, HOXA10, HOXA11, HOXA13, HOXB9, HOXC8, HOXD1, HOXD10, HOXD11, HOXD12, HOXD13, HP, HPDL, HPGD, HPGDS, HPR, HPSE2, HRG, HRH4, HS3ST5, HSD17B13, HSD17B2, HSD17B6, HSPB3, HTR1D, HTR2C, HTR3C, IAPP, IFNB1, IFNE, IFNG, IFNL3, IGF2BP1, IGF2BP2, IGF2BP3, IGFALS, IGFBP1, IGSF9B, IHH, IL11, IL12RB2, IL13RA2, IL20RB, IL22RA1, IL27, IL33, IL36RN, IL37, IL4, INA, INHBE, INMT, IQGAP3, IRX1, IRX2, IRX3, IRX4, IRX5, IRX6, ISL2, ISM2, ITGA9, ITIH2, ITIH5, ITLN1, ITLN2, IYD, KCNA4, KCNA5, KCND2, KCND3, KCNG3, KCNH5, KCNJ15, KCNJ18, KCNK12, KCNK16, KCNK17, KCNK9, KCNQ1, KCP, KHDC1L, KIF11, KIF12, KIF14, KIF15, KIF18A, KIF18B, KIF1A, KIF20A, KIF20B, KIF23, KIF24, KIF2C, KIF3C, KIF4A, KIF4B, KIF6, KIFC1, KIR2DL4, KLC3, KLF15, KLHL31, KLK11, KLK2, KLK6, KLK8, KLK9, KLRC3, KNDC1, KNTC1, KPNA2, KREMEN2, KRT16, KRT27, KRT34, KRT6A, KRT6B, KRT6C, KRT81, KRT83, KRTAP2-3, KRTAP3-1, LANCL3, LCN1, LCN6, LEFTY2, LENEP, LGALS4, LGI3, LHCGR, LHFPL3, LHFPL5, LHX1, LHX2, LHX5, LIN28A, LIN28B, LIPK, LMNB1, LMO3, LPL, LRP2, LRRC18, LRRC31, LRRC36, LRRC3B, LRRC52, LRRC71, LRRK2, LRRN4, LRRTM1, LUZP2, LY6G6C, LY6K, LYG2, LYPD3, LYPD6, LYPD8, MACROD2, MAD2L1, MAGEA1, MAGEA10, MAGEA11, MAGEA12, MAGEA2, MAGEA2B, MAGEA3, MAGEA4, MAGEA6, MAGEA8, MAGEA9, MAGEA9B, MAGEB1, MAGEB16, MAGEB17, MAGEB2, MAGEB6, MAGEC1, MAGEC2, MAGEC3, MAGEE2, MALL, MALRD1, MAMDC2, MAP6D1, MAPK10, MAS1L, MAST1, MC5R, MCF2L2, MCHR2, MCM10, MCM2, MCM4, MCM6, MCM7, MCM8, MDGA2, MEGF11, MEIOB, MELK, MFAP4, MGP, MKI67, MKRN3, MMP12, MMP28, MND1, MPP2, MRLN, MS4A15, MS4A18, MS4A2, MS4A8, MSI1, MSLN, MT1H, MTBP, MTFR2, MTHFD2, MTNR1A, MUC1, MUC16, MUC21, MUC3A, MUCL1, MUSK, MUSTN1, MYADML2, MYBL2, MYBPHL, MYEOV, MYH1, MYH11, MYH2, MYO18B, MYOC, MYOCD, MYOZ1, NAPSA, NBPF4, NBPF6, NCAPG, NCAPG2, NCAPH, NDC80, NDNF, NECAB2, NEIL3, NEK2, NELL1, NETO1, NEUROG2, NFIX, NGB, NKAIN1, NKX1-2, NKX2-1, NKX2-5, NKX6-1, NLRP11, NMU, NOS1, NOTO, NPBWR1, NPFFR2, NR0B1, NR0B2, NR2E1, NR3C2, NR5A1, NT5C1A, NT5DC4, NTNG1, NTRK3, NUF2, NUP210L, NUSAP1, NWD1, NXPH4, OCA2, ODAM, OGDHL, OGN, OIP5, OLFM1, OLIG1, OMG, OPCML, OR1F1, OR2B6, OR2H2, OR51E1, OR56A3, OR5K2, ORC1, ORC6, ORM1, ORM2, OTC, OTOG, OTOS, OTX2, OVCH1, OVCH2, OVOL3, P2RX2, P2RY12, PACRG, PADI1, PADI3, PAGE1, PAGE2, PAGE2B, PAGE4, PAK3, PAQR9, PARM1, PARPBP, PATE2, PAX7, PBK, PCDH15, PCDH20, PCDHA1, PCP4L1, PCSK1, PCSK2, PEBP4, PEG10, PENK, PFN2, PGA3, PGA4, PGBDF, PGC, PGLYRP3, PHACTR3, PHGDH, PHOX2A, PHYHD1, PI16, PIF1, PIGR, PIP, PITX1, PITX3, PIWIL3, PKMYT1, PKP2, PLA2G10, PLA2G12B, PLA2G1B, PLA2G2C, PLA2G3, PLA2G4F, PLAC1, PLCXD3, PLG, PLK1, PLK4, PLLP, PLOD2, PLP1, PMAIP1, PNCK, PNMA2, PNPLA1, PNPLA5, POC1A, POLE2, POLQ, POPDC3, POTEE, POTEF, POTEI, POU4F1, PPP1R1B, PPP1R27, PRAME, PRAP1, PRC1, PRDM13, PRDM16, PRDM9, PRG4, PRIM1, PRKCG, PRMT8, PRR11, PRR32, PRSS3, PRSS57, PRTFDC1, PSAT1, PSG1, PSG3, PSG4, PSG5, PSG6, PSG8, PSG9, PSMC3IP, PSRC1, PTCHD1, PTCHD4, PTPN13, PTPRH, PTPRN, PTPRQ, PTPRT, PTTG1, RAB3B, RACGAP1, RAD21L1, RAD51, RAD51AP1, RAD54B, RAD54L, RAET1L, RAP1GAP, RASGEF1C, RASGRF1, RAX, RBFOX1, RBP2, RCOR2, RDM1, RECQL4, REG1A, RERGL, RETNLB, RFC4, RFPL1, RGS20, RGS6, RHBG, RHCG, RHEBL1, RHOBTB2, RIBC2, RIIAD1, RIMS2, RIPPLY2, RIPPLY3, RLN3, RMI2, RNASE1, RNFT2, ROBO2, RORB, ROS1, RPL10L, RPL39L, RRM2, RS1, RSPO1, RSPO2, RTBDN, RTN4RL1, RUMY1, RUMY2, RUMY3, RUMY4, RUNDC3A, RXRG, S100A7, SAA2-SAA4, SACK1B, SACK1C, SACK1D, SACK1F, SAPCD2, SASS6, SBSN, SCARA5, SCGB1A1, SCGB2A1, SCGB3A1, SCGB3A2, SCML2, SCN1A, SCN4B, SCN7A, SCNN1B, SCNN1G, SCTR, SCUBE2, SEC14L3, SEC14L6, SELENBP1, SEMA3A, SERPINB4, SERPINB5, SERPIND1, SFRP5, SFTA2, SFTPA1, SFTPA2, SFTPB, SFTPC, SFTPD, SH2D5, SHCBP1, SHE, SHH, SHISA2, SHISA3, SHISA6, SHOX2, SIM1, SKA1, SKA3, SKP2, SLAMF9, SLC10A2, SLC13A2, SLC14A2, SLC16A1, SLC16A11, SLC17A1, SLC17A3, SLC18A2, SLC1A6, SLC1A7, SLC22A3, SLC22A31, SLC26A5, SLC26A9, SLC2A1, SLC30A10, SLC34A2, SLC34A3, SLC44A4, SLC46A2, SLC4A4, SLC5A11, SLC5A12, SLC5A2, SLC5A7, SLC5A9, SLC6A15, SLC6A17, SLC6A18, SLC7A5, SLC8A3, SLCO1A2, SLCO1B1, SLCO6A1, SLFNL1, SLPI, SMC1B, SMCO2, SMTNL1, SNCG, SNTG2, SNTN, SOHLH1, SORCS1, SORCS2, SOSTDC1, SP8, SP9, SPAG5, SPANXA1, SPANXA2, SPANXB1, SPANXC, SPANXD, SPATA18, SPATS1, SPC24, SPC25, SPDYC, SPHK1, SPINK1, SPINK13, SPINK4, SPINK5, SPINK6, SPINK7, SPOCK1, SPP2, SSX1, SSX2, SSX2B, SSX4, SSX4B, ST3GAL5, ST6GALNAC1, STARD6, STC1, STC2, STEAP1, STEAP1B, STEAP4, STIL, STMN1, STMND1, STOML3, STRA6, STRIP2, STXBP5L, SULT4A1, SUN3, SUSD2, SV2A, SYBU, SYNDIG1L, SYNGR4, SYT1, SYT5, TAC3, TAC4, TACC3, TAF7L, TAGLN3, TAL2, TBC1D3D, TBC1D3I, TBR1, TBX4, TCEAL2, TCF19, TCF21, TCF24, TDRD10, TDRD12, TEKT1, TERT, TEX101, TEX11, TEX15, TEX19, TFAP2A, TGIF2LX, TGM5, TH, THSD7B, TICRR, TIMELESS, TK1, TLX3, TM4SF4, TMED6, TMEFF1, TMEM100, TMEM130, TMEM132C, TMEM132D, TMEM132E, TMEM163, TMEM171, TMEM190, TMEM212, TMEM213, TMEM229A, TMEM239, TMEM252, TMEM59L, TMEM72, TMPRSS11E, TMPRSS15, TMPRSS2, TNNI3, TNNI3K, TNNT1, TNR, TNXB, TONSL, TOP2A, TP53TG3, TP53TG3C, TP53TG3D, TPPP, TPSB2, TPTE, TPX2, TRAIP, TRHDE, TRIM15, TRIM50, TRIM63, TRIM71, TRIM9, TRIP13, TROAP, TSPAN11, TSPAN8, TTC29, TTK, TTR, TTYH1, TUBA3C, TUBA4B, TUBB2B, TUBB3, TUBB4A, TULP1, TWIST1, TXNRD1, TYMS, TYRP1, UBE2C, UBE2S, UBE2T, UBXN10, UCHL1, UCK2, UCN2, UCN3, UGT1A3, UGT1A4, UGT1A7, UGT2B15, UHRF1, UPK1A, USH1G, VAX1, VCX, VCX3A, VCX3B, VGF, VIPR1, VSIG2, VWA2, VWA3A, VWDE, WDHD1, WDR38, WDR62, WDR76, WFDC12, WFDC6, WFIKKN2, WIF1, WNK3, WT1, XAGE3, XIRP1, XRCC2, YBX2, ZAR1L, ZBTB16, ZBTB7C, ZBTB8B, ZDHHC11B, ZFP57, ZIC1, ZIC2, ZIC4, ZIC5, ZNF280A, ZNF367, ZNF385B, ZNF488, ZNF492, ZNF536, ZNF560, ZNF648, ZNF679, ZNF695, ZNF716, ZNF750, ZP2, ZSCAN4, ZWINT, ZYG11A

Column: Table3.xlsx-Sheet_1-Unnamed_1
Genes (43): CD27, CD276, CD28, CD40, CD40LG, CD48, CD70, CD80, CD86, CXCL12, CXCR4, ENTPD1, HHLA2, ICOS, ICOSLG, IL2RA, IL6, IL6R, KLRC1, KLRK1, LTA, MICB, NT5E, PVR, RAET1E, TMIGD2, TNFRSF13B, TNFRSF13C, TNFRSF14, TNFRSF17, TNFRSF18, TNFRSF25, TNFRSF4, TNFRSF8, TNFRSF9, TNFSF13, TNFSF13B, TNFSF14, TNFSF15, TNFSF18, TNFSF4, TNFSF9, ULBP1

Column: Table4.xlsx-Sheet_1-Unnamed_1
Genes (23): ADORA2A, BTLA, CD160, CD244, CD274, CD96, CSF1R, CTLA4, HAVCR2, IDO1, IL10, IL10RB, KDR, KIR2DL1, KIR2DL3, LAG3, LGALS9, PDCD1, PDCD1LG2, TGFB1, TGFBR1, TIGIT, VTCN1
